Source: Rummagene, which extracts columns of genes from supplementary tables. Genes are given as human symbols even where the study used another organism, and not in the table's order.

Genes (16): CSMD3, FLNC, HLA-B, EHMT2, DIAPH3, KHDC3L, TJP2, CFHR5, RPS15, MAP2K1, ASXL1, MTOR, C3, NFIA, TP53, LIFR
Column: Supplementary_material-Suppl.4-s4.xlsx-Tabelle1-Unnamed_7

Paper: PMC11441378
